Paper: PMC13644255
Source: Rummagene, which extracts columns of genes from supplementary tables. Genes are given as human symbols even where the study used another organism, and not in the table's order.

Column: v1.xml-Table_1-Gene_Symbol
Genes (8): ACAN ADAMTS5 COL2A1 GAPDH IL1B MMP13 RELA TNF
